Gene lists read by software from the paper's tables and supplementary files (Rummagene). Names were converted to human gene symbols, whatever the organism studied; row order is not kept.

Genes (119): AADAC, ACTA1, ADAMTS9, AKAP12, AKR1B1, AKR1C1, ALDH3A1, ALDOB, ANO6, ANXA1, AP3B2, APOC3, ARHGAP23, ARHGAP5, ATP13A3, AVPR1B, BCL6, BCL9L, BLM, BMP4, CALHM2, CAMSAP2, CD200, CD302, CD46, CD59, CD84, CDC50B, CDHR4, CLEC4F, CLMP, COL23A1, CREB5, CSF2RB, CSPP1, CTU2, CYP2F1, DDC, DHRS9, DQX1, EBF2, EID3, ERRFI1, FGD6, FMO2, FOXA2, G6PD, GALE, GALNT18, GCNT2, GGTLC2, GLS, GPX8, GRK6, GTF2B, HK2, KIF18A, KRAS, LCN1, MANEA, MAPKAP1, MED15, MGAT5, MGP, MOBP, MTRF1, N4BP2L2, NARF, NIN, NOTCH3, NPAT, NR6A1, ONECUT2, OR4N2, OR8H3, PEX7, PHKG2, PIGN, PIK3R3, PLK4, PPIP5K1, PRPH2, RBBP8, REL, RGS5, RORA, RPL18A, RPS9, SCML1, SCN4A, SGPP2, SLC8A2, SLC9A4, SLITRK4, SMAD2, SNRPB2, SRSF5, STOX1, STX7, STXBP3, TAGLN, TARP, TIPRL, TMEM212, TNFSF13B, TOPBP1, TRAPPC2, TRMU, TRPC3, TUBB1, USP34, USP50, USP53, VPS13A, WRAP53, XKR9, YPEL2, ZNF44, ZSCAN26
Column: oncotarget-08-42238-s002.xlsx-Sheet1-Unnamed_1
Caption: and to contribute to anoikis resistance. This analysis identified a total of 124 genes (**Supplementary Table 1**)

Paper: PMC5522063
